Paper: PMC5410329
Gene lists read by software from the paper's tables and supplementary files (Rummagene). Names were converted to human gene symbols, whatever the organism studied; row order is not kept.

Column: oncotarget-08-23588-s002.docx-0-Table_S2_UP2153_germline_alleles_at_100_SNVs_linked_to_prostate_cancer_risk_4
Caption: known risk-associated alleles, of which 29 were found to be present in homozygous state (**Supplementary Table 2**)
Genes (62): FOXP4, EHBP1, LMTK2, MYO6, NOTCH4, CCHCR1, COX18, TNS3, ADNP, RFX6, TMPRSS2, AR, FERMT2, TBX5, TET2, XAGE3, NEDD9, FAM111A, LDAH, PHLPP2, KCNN3, SHROOM2, SIDT1, MMP7, THADA, TRIM31, SALL3, LILRA3, ZBTB38, FARP2, TTC9, JAZF1, NUDT11, FGF10, EEFSEC, PDLIM5, ITGA6, TRIM8, MLPH, EBF2, HTR3B, HNF1B, MSMB, SLC22A3, TERT, TBX1, ZNF652, SP8, SIX1, GOLPH3L, PEX14, SLC25A37, TNRC6B, MARCHF8, IRX4, CTBP2, ZGPAT, KRT8, RAD51B, SLC41A1, NKX3-1, NOL10

Column: oncotarget-08-23588-s005.docx-0-Gene
Caption: NOTCH2, ZN462 and ATRX genes, and CanDrA in CNTN6, HCRTR2, OCSTAMP and ATRX genes (**Supplementary Table 8**)
Genes (22): AHNAK2, ATRX, CYP4F2, ITGBL1, HCRTR2, ZNF462, ATP2A1, NPHP1, KIF5A, OR10Z1, OR11A1, TTC21B, SLC9A8, DAO, CNTN4, NOTCH2, BNIPL, OCSTAMP, FMNL3, CPN1, CNTN6, UNC79

Column: oncotarget-08-23588-s006.docx-0-Adjacent_Genes
Caption: 75 Kb, impacting roughly 1.6 Mb of the total tumor genome (Table 2 and **Supplementary Table 11**)
Genes (36): TBCK, NCAM2, UCK2, TRAPPC12, MAGEA4, CEP128, CNTNAP2, MYT1L, SLC24A3, JAKMIP3, ADARB2, PRKCA, THSD4, TTC28, TUBB2B, RPS6KA6, ATXN1, METTL21C, PDGFRA, FETUB, ACTR3B, ADAMTSL2, LINGO1, SLC13A2, OLFM1, PRDM16, CHL1, PKHD1, WNK2, ISCU, UCN3, DLGAP2, CELF2, ZMAT4, ZNF438, GPM6B
